Gene lists read by software from the paper's tables and supplementary files (Rummagene). Names were converted to human gene symbols, whatever the organism studied; row order is not kept.

Genes (10): PLAC8, SUPT20H, C6, C7, C5, C2, C3, C9, C4A, C12orf57
Column: 1471-2180-11-22.nxml--Complex
Caption: were picked from the SDS gel for MALDI-TOF/TOF identification. Thirty proteins were identified in **2**  Putative membrane protein complexes of C. thermocellumC1C2C3C4C5C6C7C8C9C10C11C12C13C14C15

Paper: PMC3039559
